Paper: PMC11684800
Source: Rummagene, which extracts columns of genes from supplementary tables. Genes are given as human symbols even where the study used another organism, and not in the table's order.

Column: jci-135-183274-s130.pdf-6-Gene_name
Genes (10): APOBEC3A, DEFB4B, FTHL17, HP, IL24, MMP1, MMP3, PI15, RTL8C, SMIM3

Column: jci-135-183274-s130.pdf-7-REAGENT_or_RESOURCE
Genes (12): ANXA1, CALR, CD207, CD4, CD8A, GATA3, HMGB1, ITGAE, MAP1LC3B, SLAMF7, TBX21, TSLP
